Paper: PMC12723539
Source: Rummagene, which extracts columns of genes from supplementary tables. Genes are given as human symbols even where the study used another organism, and not in the table's order.

Column: eh5c00227_si_001.xlsx-Table_S3-Table_S3_Quantified_1425_proteins_with_fold_changes_2_6-DCBQ_vs_Control_statistical_significance_and_unique_FASTA_headers
Genes (1420): NIBAN2, SPTBN1, HSPA9, PGAM1, TP53, THOC3, SOD1, RRAS2, HCCS, ALPP, SMC4, DAD1, OPA1, TPD52, PSMA4, TMSB4X, GIGYF2, PSMC2, RUVBL2, ATOX1, RPL36, YWHAZ, RPL35A, SF3A1, KPNA2, UBE2N, H2AZ2, NUP153, HNRNPDL, MRPL41, RPS15, PRDX3, RALY, SERPINB5, AK3, RAB5C, PDLIM5, BID, PPP3CA, CYB5R3, DYNLL1, OAT, PSMB6, ITGAV, ETF1, AGK, TUBB, PDIA6, ACO2, APMAP, HNRNPK, ATP5MK, RPRD1B, FXR1, SND1, LMNB2, GET3, PSMG2, ATXN2L, CALR, RBBP7, DARS2, PAFAH1B3, UBA1, UCHL3, ITGA2, COX4I1, NUMA1, CPNE3, TRIR, PPP1CB, HIGD1A, CRTAP, XRCC5, HNRNPM, NAMPT, HDHD5, PLS3, HIBADH, PSMC1, PGD, ALCAM, VPS29, SUMO2, RPL29, CPNE1, TRIM16, APRT, ABRACL, PFN1, EIF3A, CSTB, RALA, PCNA, PYGB, HNRNPC, DENR, DTD1, IQGAP1, CLPTM1, BCAP31, DNPEP, FAM120A, EIF4A3, GNAI2, GSTK1, ECI2, SACK1H, BTF3, ATP5F1B, SRSF10, NEDD8, SF3B2, GSR, MTDH, TMED1, DSG2, ACIN1, ARF5, HDGF, SNRPA1, RPL21, DUT, CHORDC1, RFC3, TPM1, ST13, STT3B, AP2M1, GFUS, TIMCC, PPP2R1A, PHPT1, AIMP2, ESD, EZR, BAIAP2, FAF2, NACC1, PTBP1, HIGD2A, EEF1A1, CD81, MAPK3, DPYSL3, EIF3B, RAB1B, AIMP1, GCN1, TMPO, HSPB1, RBM17, SMC2, ESYT1, EIF4B, MYL6, EIF2AK2, UBAP2, RPS13, ATP6V1C1, DNASE2, UQCRC1, RPS14, DNM1L, PCMT1, SNW1, H2BC14, MLEC, NPM1, ESRP1, VCP, TSPO, RAN, TMED2, DDX18, AK2, PDXK, LDHB, VASP, TRIM25, TBCB, LUC7L3, PARK7, RAB11B, BOP1, PSMD13, PDCD5, ERLIN2, ITGB4, CTNNA2, CDC37, CBX3, HARS1, RANGAP1, SRSF3, ANXA4, ASPH, DNAJB1, PPL, EIF4G1, HP1BP3, GOT2, SAMHD1, MSH6, MAP4, DIAPH1, PRKAR2A, S100A2, NNT, NUDCD2, NRAS, PAFAH1B2, GDI2, H1-10, H1-0, MSH2, ACSF2, ANXA5, PXN, GPS1, IPO7, WDR5, SRSF2, NDUFB10, GALNT3, P4HB, MYBBP1A, SORD, PRPF6, VDAC3, HM13, MAPK1IP1L, DPM1, PNP, RPS11, EPRS1, GOT1, SRPRB, DLAT, RPL7, PRMT1, UGP2, CRIP2, NDUFAB1, TIMM8A, PEA15, ATP5PO, ANXA11, PRPF8, PGM1, PSMB1, FLNC, DCTN2, CLIC4, GLIPR2, TWF1, NIPSNAP1, STT3A, ANPEP, C1orf116, BOLA2B, PPIF, SLTM, COX5B, DDX6, FKBP9, CS, MSN, TPT1, RPL11, NOP16, EIF4EBP1, EIF4H, QTRT1, CUL4B, HMGB3, SEC23A, ADAM9, RPL13A, NUTF2, NSUN2, PGRMC1, RNPS1, EIF2S1, UBE2I, NDUFV1, F3, ACTL6A, KTN1, UBQLN1, RRBP1, ACTB, DYNLL2, GSDMD, NOP58, RPN2, CD99, GMPS, TUBB4B, ABCD3, VDAC1, PAIP1, TOM1, LONP1, RPA1, PDIA4, ACLY, LMNA, IDH2, UQCRC2, MRPS7, SRP9, FLNB, TXN, PPIB, PTGES3, CNDP2, TMEM33, TACSTD2, RCN2, FKBP8, HNRNPH1, CERS2, ATP5PF, DNAJA1, PELP1, SLC3A2, GPI, PSAT1, ARCN1, CCAR2, CIRBP, HNRNPL, COPS8, COX5A, CLTC, TAX1BP3, RPS20, TIMM13, SH3GLB1, EEF1D, NUP205, CTNNB1, RPS27A, FLNA, KPNB1, RRP12, HNRNPF, TPR, IMPDH2, REPS1, ELAC2, RPS6, PSMA6, COLGALT1, TK1, PPM1G, PEBP1, CD47, SEC61A1, CAD, HINT1, SCP2, YWHAH, NR2C2AP, TOR1AIP1, GRWD1, RPS24, CTNNA1, NOP2, CORO1A, H1-5, TOP1, MYO1C, GPD2, RNF213, RFC2, OSTC, RPS18, COXFA4, OLA1, RAD23B, CBX5, TJP2, AKR1B1, HNRNPA2B1, RARS1, RPS8, MCTS1, RNH1, WDR36, SRSF7, SPTLC2, SLC25A11, FAM3C, TSFM, SNRPD2, CDV3, PML, CALD1, RAB8A, VPS26A, TKT, RPL34, CYFIP1, TM9SF2, SNX12, NUCB1, PDLIM1, PPA1, PLIN3, ERGIC1, CSE1L, RPS3A, EIF5, CRYZ, MPRIP, MYO18A, RPL32, VPS4B, COPZ1, SFPQ, DYNC1H1, NUDT21, RPL22, ALDOA, CORO1C, DDX46, SUPT16H, RAB6A, EIF2S3, BLVRB, MTA2, TARDBP, DHX9, VIM, GLRX3, DPYSL2, HNRNPUL2, MRPL13, ENO1, DYNLRB1, CCT3, EIF4A1, XTBD1, ASNS, RPL24, MRPL50, ALYREF, KRT18, DSTN, RPN1, SLC25A24, PAK2, PUF60, JPT1, EEF1G, CAPZA1, CAP1, PPME1, CHTOP, EDC4, HSPA8, EHD4, NME2, HCFC1, PACSIN2, CCT7, RUVBL1, METAP1, TARS1, RPL36AL, GOLGA2, SEPTIN9, RPL19, TIMM50, CDK1, PTMA, NCAPD2, RAB2A, EFTUD2, SAMM50, MYOF, RNPEP, PPIA, RPL10, MAVS, PAWR, EIF1, SARNP, UTS2, RPL18A, ABCF1, NUDC, DLD, STX7, RHOA, EHD1, PSME1, EIF3I, PFKL, CNBP, NCBP1, SLC16A3, ANXA3, TMCO1, HACL2, TRIP13, DNAJB11, PSIP1, CDC42, CNPY2, ATAD3A, RAC1, DDT, C11orf98, AKR1A1, RBM25, EIF3D, EEF1A2, AP2B1, HADHB, PGRMC2, HDAC2, CNN2, SLC25A5, PICALM, MDH1, ANP32B, HSPA4, TMEM205, RPL6, PSMB4, FKBP10, PLXNB2, WARS1, AHCY, ZYX, EPHA2, CPSF7, RPS16, GADD45GIP1, SLC2A1, DYNC1I2, EIF5A, ERP44, DDX39A, SRRT, FUS, NPLOC4, PSMD6, GORASP2, NDUFB11, HSPE1, RPL38, LSM7, LRRFIP1, GLS, RPS28, SNRNP70, IARS1, SMC3, ATP5MF, GSTP1, CHMP1A, OXSR1, ATP5MG, QKI, PSMB3, TBL2, EMD, CAPN1, FSCN1, PSMA3, PDIA3, EXOSC6, EEF1E1, RCC1, MCM6, MYL12A, DDX39B, GRPEL1, RAB18, TUBB3, MAGOH, PLOD1, PSMD3, MCM2, PABPN1, ACTR2, YWHAE, LIMA1, LSS, ARHGDIB, MAT2A, TCEA1, ADRM1, NAP1L1, HLA-C, DNAJC9, DBNL, HNRNPAB, G3BP1, NSDHL, ADAM10, ILF3, ATIC, C19orf33, SEC61B, BAG6, CTNNBL1, SPINT2, PSMD11, ATP5F1C, GARS1, HSPH1, EIF3L, PCK2, ITPA, BZW1, DDOST, NUP62, HNRNPA3, RPL18, APOL2, DNAH12, BSG, RPS25, CHMP6, GSN, AP1B1, ADSL, NIBAN1, HDLBP, MRPS21, CTPS1, ARL6IP5, RPS2, CASP3, JAGN1, ATP6V0D1, PPP1CA, B2M, ATP5F1A, NIT2, RPLP0, SRRM2, LTA4H, NONO, PLAT, SET, PSMD8, NAPA, TXNDC17, SRP14, BAZ1B, IDH3B, FKBP2, AGPS, ANLN, PSMC4, FARSB, SEC11A, INA, CD151, CAPNS1, ALDH1B1, PRKAR1A, TMSB10, BST2, ALDH18A1, DNAJB2, ERO1A, MRPS18B, ETFB, HSDL2, NUP155, LARS1, SELENOI, GSS, SERPINH1, RPS26, NUCLEOLIN, JPT2, QARS1, PSMA7, STIP1, TUBB6, MOB1A, LDHA, ZNF207, SRSF9, PRPF40A, EIF4E, H2BC21, DDX17, PODXL, YWHAG, JUP, UBE2L3, CAPRIN1, PKP3, SRSF6, HNRNPH3, COTL1, RPS5, ATP2A2, GLO1, NDUFA8, MYH9, RPL4, RPS7, SF3A3, SEPTIN11, CNN3, HNRNPH2, MCM3, ARPC2, SLC25A6, TMED10, CROCC, PFKP, PSMB7, TECR, EWSR1, CAND1, PRRC1, RTCB, SSRP1, ACADVL, RAB1A, CPOX, UACA, SRP68, GRHPR, NASP, SNRNP200, NQO1, MRPS35, PTPA, CBR1, H1-4, DYNC1LI2, UBE2K, NARS1, TUBA1C, CYC1, STK10, MRPL49, CANX, SPTLC1, SRP72, HLA-B, RBM10, KIF5B, NUP93, SNRPD3, GART, SNRPB2, MBD3, TOMM22, RPS23, DCTPP1, CCT5, PHB2, HNRNPA0, ELAVL1, SSR3, GLRX5, SUGT1, ATP1A1, RAB7A, ATXN10, ACTG1, SNRPG, CTNND1, ARF1, ALDOC, MANF, PYCR2, RANBP1, PEPD, RTTN, PIN4, ALDH1A3, CD44, SEC62, LGALS1, CAPN2, EIF6, MAL2, SHMT2, LRPPRC, HDAC1, TMED9, VKORC1L1, CMPK1, CDA, EMC2, AP2A1, CHCHD2, UQCRFS1, CLIC1, HSPBP1, CAVIN1, PRDX5, AHNAK, ECHS1, FKBP4, COX6B1, NSF, CSTF2, RPL13, CFL1, RPL27A, OSBP, STAT1, LGALS3, LIG1, PRPF31, ITGB6, PMPCB, FTSJ3, LMAN1, CLTB, CSRP1, NUCKS1, CHLSN, LETM1, ERLIN1, SON, SF3B1, PRDX1, MTHFD1L, GTF2F1, S100A16, HADHA, MYH14, H2AC7, RPL15, CLTA, RPL36A, RPL5, ITGA3, ITCH, SNRPA, TSN, CALU, GOLGB1, LMNB1, FKBP3, OTUB1, SSBP1, SNRPF, PDCD10, SCRN1, SVIL, CHD4, EIF1B, BIN1, COX6C, VAT1, PTGES2, DBI, PTGIS, CCT4, MYCBP, SLC7A5, CAPG, SRSF1, RPS17, MKI67, PDCD6IP, AP1S1, IPO4, YWHAQ, HSP90AA1, LSM5, EFHD2, PARP1, PRKDC, RPL30, PSMD12, CCT6B, PSMD5, CACYBP, TXNL1, SEC31A, XPO1, SNRPE, ATP5PD, FIS1, GNB2, ACAA1, LRRC47, VTA1, GFPT1, PFDN2, HSPD1, KARS1, TMA7, PTTG1IP, UBA2, IMPDH1, SRM, PCBP2, SEC22B, COPB2, HNRNPR, RPS9, NAXE, PBK, CCT8, RPS10, TNPO1, PDCD6, VCL, EEF2, PITRM1, RPL12, KHSRP, PPP2CA, ITGB1, CYB5B, PRDX6, MRPL11, SRSF5, CYCS, MT-CO2, DEK, TUBA4A, MACROH2A1, RPL26, SLC75A1, NMT1, PABPC1, TUFM, DDX1, ACAD9, SFN, L1CAM, TBL1XR1, YIPF5, ARPC1B, ACTC1, TFRC, XRN2, UCHL1, RDH11, PSMC5, RPS12, AK1, FUBP1, RPL8, S100A6, LCP1, SHMT1, CALM3, RPL23A, GFM1, FHL2, RBM39, SKP1, TPM4, EIF3M, PRPS1, CKAP4, TMOD3, SEC61G, STAU1, PAFAH1B1, H1-3, IDH3A, TOMM70, SSB, RPL37A, VAPA, TRAP1, FAM162A, SAFB, DHX15, TRA2B, SLIRP, HNRNPD, DHCR7, SLC25A13, PDHB, TLN1, NME1, FUBP3, CSDE1, HMGN1, NFU1, YKT6, UBQLN2, PFN2, PYGL, S100A10, AARS1, IGF2BP3, NCAPG, USO1, LAMP1, P4HA1, ASS1, CAB39, STMN2, TOMM40, HMGN2, PSMD1, PGK1, ERP29, F11R, NPM3, EIF3K, ARPC4, EIF3F, PPIH, ACAT2, STRAP, RRM1, ARF4, PA2G4, IPO5, G6PD, YBX3, CCT6A, SART1, VPS35, TXNDC5, SLC1A5, GSPT1, MYH10, MYO1E, PLOD2, DARS1, PDLIM7, DDX3X, RPL7A, DDB1, LUC7L2, ANXA7, TIMM9, GALNT2, MIF, RPS29, ACTR1A, LAP3, EPS8L1, ANXA2, RSL1D1, FEN1, RPLP1, DNAJA3, SUCLG1, ECI1, ZC3HAV1, ACTN4, HSD17B4, PGAM5, ZMPSTE24, UQCRB, SDHA, HPRT1, EEF1B2, FKBP1A, PSMC3, MBOAT7, PDAP1, CBX1, EIF3H, SNX3, TMEM258, RPLP2, UBE2M, SNX5, NUP88, AHSA1, RCN1, YARS1, GCSH, RPS3, OGDH, HADH, CAT, PSMF1, RPSA, APEH, POLD1, ILF2, ARHGAP1, AP2S1, HSPA6, VAMP3, TALDO1, ANXA8L1, HTATSF1, RAB14, NACA, DSP, SNU13, CLPX, RTN3, CHCHD3, ATP1B3, TAGLN2, PHB1, RPS15A, SYPL1, ATP6V1G1, COPS3, PSMB5, IARS2, S100A11, MTHFD1, SUB1, RPL28, EIF3C, SNRPC, UBA6, STMN1, UBE2Z, EIF2S2, H3-7, TES, GANAB, HACD3, H3C13, SF1, EPS15L1, ATP5F1D, RPS19, TIMM44, SGTA, SMC1A, U2AF2, EBP, ADSS2, HNRNPUL1, PRMT5, TOP2A, PSMA1, RPL23, MRPL12, PYCARD, HLA-G, SLC25A10, SPTAN1, FN1, TPM3, RPL17, OSTF1, NUDT5, PKM, RPS27, ACTR3, GRN, GAPDH, WDR1, TMEM109, HSD17B10, GSTM3, GNL1, ANXA1, UPF1, PSMD2, TPI1, PRRC2C, ACTN1, PRPS2, LSM3, SLC44A2, PSMB2, HMGB2, COPA, U2AF1, UQCRQ, ATP5PB, DLST, RAB13, SMARCA5, NAGK, ANP32A, UBE2V1, RBM8A, SYNCRIP, H1-2, TUBA1B, PAICS, RPL14, TPD52L2, TFG, RBM4, MATR3, TCOF1, CARM1, XRCC6, SLC25A1, YBX1, SSR4, PSMG1, LASP1, PSMD7, RPL27, CAPZB, TUBB8, PSMA5, NPC2, NOP56, BAIAP2L1, IDH1, PLAA, PSPC1, DBN1, SF3B5, MRPS9, NPEPPS, SMU1, CLINT1, ACAA2, FARSA, EIF3E, RAB10, RACK1, EIF2A, PSAP, PPA2, TMX1, STOML2, YWHAB, S100A13, SFXN1, PRDX2, RCC2, TRMT112, SF3B3, HAT1, MARCKSL1, FDPS, RPL31, RBM14, RFC4, CTSD, SLC25A3, GPX1, RTN4, MARS1, PSME2, UFD1, ADK, GNB1, BUB3, DDX27, RBMX, GLUD1, RPA3, ADIRF, MRPS34, NSFL1C, TUBB2A, ALDH7A1, PSMD9, LBR, PSME3, RAB3D, NAP1L4, RBBP4, GLG1, SEC24C, COX17, SURF4, RPS4X, PCBP1, HNRNPU, GSTO1, MGST1, ABCE1, HYOU1, PCBP3, RBM3, GLOD4, PTGES, MDH2, DNM2, SRI, CLPB, SUCLA2, CCT2, RFC5, FBL, HSPA1B, KHDRBS1, HMOX2, MCM7, TIPRL, MTPN, PLOD3, NANS, USP14, EPCAM, MPDU1, PRKCSH, RPS21, COPG1, MOGS, DDX5, SEC13, HINT2, MCM4, PHGDH, SAP18, SH3GLB2, EGFR, CAPZA2, HMGB1, ROMO1, HMGA1, KIFC1, FASN, EPS8L2, CORO1B, PSMA2, SH3BGRL3, DNAJA2, HNRNPA1, ABHD10, DERL1, PHF5A, UBAP2L, ARHGDIA, DDX42, PLEC, CHMP4B, TXLNA, ELOC, ARL6IP1, LIN7C, GTF2I, U2SURP, TGM2, IMMT, DDX19A, ARPC3, VDAC2, SDHB, DDX21, BZW2, GNAS, RAB21, ANP32E, TAF15, ETFA, CSNK2B, TOMM6, CAV1, HSP90B1, C1QBP, RAP1A, RPL3, COPB1, GIPC1, SNX1, LRRC59, HSPA5, RPL35, LUC7L, TRIM28, FH, SERBP1, SPCS3, FLII, LYPLA1, THRAP3, PDHA1, HK1, SNRPN, HUWE1, EIF3G, CTTN, OCIAD2, PRDX4, EDF1, ACAT1, RPL10A, LAMP2, TJP1, MARCKS, PGLS, SEPTIN7, PNKP, EIF5B, CNP, SPC25, APEX1, MAPK1, H2AX, TCP1, CTSB, MCM5, ELOB, MESD, AIFM1, FABP5, ALDH9A1, HSP90AB1, PSMC6, DAZAP1, HLA-A, COPE, SEPTIN2, SEPTIN8, ACSL3, PSMD4, ERH, SF3B4, AP1M1, PRPF19, BCLAF1, MRI1, MAPRE1

Column: eh5c00227_si_001.xlsx-Table_S4-Unnamed_1
Genes (60): UQCRQ, TOMM70, LSM7, KIFC1, CSE1L, SEC24C, HP1BP3, ARPC3, CYC1, CLTB, SNRPB2, TMEM33, KRT18, RPL30, RCN1, PTGES, RPL36, HCCS, PFDN2, XRN2, DBN1, RPRD1B, SRP9, SRP68, EXOSC6, PLOD2, ATP5MG, SART1, SEC61B, FSCN1, FN1, CYCS, CCAR2, PKP3, PTTG1IP, PAWR, HAT1, PRKDC, PDHA1, SNU13, PFN2, ITGA2, LARS1, PDLIM5, CRIP2, RNF213, VKORC1L1, SPTLC2, RCN2, RPN2, AK2, ACAT2, RPL35, METAP1, CD44, FLII, RAB2A, ITGAV, FLNC, ARHGDIB
